Gene lists read by software from the paper's tables and supplementary files (Rummagene). Names were converted to human gene symbols, whatever the organism studied; row order is not kept.

Genes (25): BRCA1 CCL17 CCL2 CCL20 CCL5 CD40 CXCL1 CXCL2 CXCL3 CXCL5 CXCL8 IFIH1 IL1A IL1RN IL36A IL6 IRAK4 ISG15 MX1 NFKB2 NFKBIA NFKBIZ OAS1 PTX3 TNF
Column: v1.xml-Table_2-Unnamed_0

Paper: PMC4228796
